Paper: PMC11144121
Gene lists read by software from the paper's tables and supplementary files (Rummagene). Names were converted to human gene symbols, whatever the organism studied; row order is not kept.

Column: 41397_2024_339_MOESM3_ESM.pdf-0-Unnamed_0; 41397_2024_339_MOESM3_ESM.pdf-7-Unnamed_0
Genes (17): IL6R, IL6, ARRB2, TLR4, MYD88, CASP1, TLR2, IL2, COMT, ABCB1, BDNF, TGFB1, LY96, IL1B, IL10, OPRM1, CRP
